Paper: PMC12305878
Source: Rummagene, which extracts columns of genes from supplementary tables. Genes are given as human symbols even where the study used another organism, and not in the table's order.

Column: YRER_30_2538294.nxml-Table_2-Antibody
Genes (5): ASCL4 FTH1 GPX4 HMOX1 SLC7A11
